Source: Rummagene, which extracts columns of genes from supplementary tables. Genes are given as human symbols even where the study used another organism, and not in the table's order.

Genes (16): ATP7B, CBS, CFTR, COL7A1, DHCR7, DMD, EDA, ELANE, ELP1, ERCC6, FAH, FGFR3, GAA, HRAS, LMNA, MTM1
Column: v1.xml-Table_1-Unnamed_0

Genes (16): GBA1, GJB2, IDUA, IVD, MPI, NEB, NIPBL, OTC, PAH, PEX1, POMT1, RAI1, SHH, TBX5, TPP1, ZAP70
Column: v1.xml-Table_1-Disease

Genes (6): APP, BRCA1, CCDC78, F5, FLG, GTF2H5
Column: v1.xml-Table_2-Gene

Genes (68): ACADL, AP1S3, ASCL1, AXL, BNC2, BRCA1, BRCA2, CARS2, CDH1, COG5, CPZ, CR2, CSTA, DCTN1, DTHD1, ECE1, ERCC4, FAAH2, FKBPL, FLG, FMO3, FOXF2, FSCN2, GUCY2C, HERC2, HFE, IFT122, IRS1, ITGA7, LHB, LMNB2, LPIN2, LRRK2, MATN4, MED25, MIB1, MPDU1, MTO1, MYO1C, MYO1F, MYPN, NECTIN1, NEDD4L, NHERF1, NLRP7, OTOG, OTUD4, PDE11A, PODXL, POMC, RAD51B, SERPINA1, SLC27A5, SLCO1B3, SMO, TGFBR3, TMC8, TMPO, TRPM2, TSPEAR, TTC21B, UTP4, VPS53, VSX1, WDR36, YARS2, ZFPM2, ZNF674
Column: v1.xml-Table_3-Gene

Paper: PMC5507765
